Paper: PMC5471001
Gene lists read by software from the paper's tables and supplementary files (Rummagene). Names were converted to human gene symbols, whatever the organism studied; row order is not kept.

Column: oncotarget-08-34670-s002.docx-0-Supplementary_Table_2_List_of_the_246_genes_which_up-regulated_by_more_than_3-fold_in_LuM_cells_compared_with_parent_KYSE150_cells_1
Genes (221): BATF2, GGT1, MGAT4A, BARX2, KBTBD11, MTSS1, ALDOC, MRAS, PCSK1, KLK11, ADAM21, COL13A1, SACK1E, ACER3, MCAM, S100A9, KRT14, ABLIM3, TEF, DUSP6, SAA4, PARP11, BBS9, PLEKHA6, LCK, SPMAP2, S100A7, COL12A1, FEZ1, GPATCH4, BMP2, IGFL1, ACTA2, C3, KRT17, CHODL, CFB, ANTXR2, GRB10, TRIML2, GGTLC2, LY96, SMPDL3B, SAA1, CCDC191, TNF, ANK3, IGFBP2, GJB4, PER1, LEMD1, EHF, KRT83, LYLDT1, STRA6, ZG16B, MYBPHL, KRT6C, LURAP1L, SUN3, ECM2, RAET1E, ASCL2, ZBED2, KLK7, CAGE1, USH1G, GATM, SACK1A, PHLDB2, CTSO, PDZK1IP1, KYNU, BIRC3, PDZK1, WIPI1, ATP8A2, CCL3, IL21R, ARHGEF17, GNG11, SLPI, ARC, INHBA, OTOP1, SORCS2, SPRR2D, HLA-DRB5, ABCG1, ZNF713, KRT6B, SERPINB8, PPP4R4, IL36G, ALMS1, SERPINB4, ARHGAP42, TRAF1, CD38, SEZ6L2, DUSP1, CXCL1, CXCL2, IL32, ITGBL1, ARHGAP25, HMSD, IL1A, CASP1, FOXB1, FOSB, KISS1R, PRTFDC1, IL6, CSGALNACT1, YAE1, PIP5KL1, KCNJ5, FAM228B, LOXL4, PCSK9, IL1B, FAAH2, CCL20, NNMT, SIMC1, NEURL3, BMPER, ARHGAP26, TRIQK, HDAC9, KLHL30, SMIM13, UBD, DOCK11, SCCPDH, DNER, PLAU, ETV5, OGFRL1, TP53AIP1, NEDD4L, CREB5, SPRR2A, SMIM5, DEFB1, MGLL, KRT6A, DNAH9, NPAS2, GSAP, SAA2, LRRC56, C16orf54, SLC22A1, RFTN1, IL24, XDH, ATP8B3, KCNJ12, HLA-DQB1, CNN1, S100P, TGM1, MAOA, ITGAV, RHBDL2, USP53, CXCL8, NR1D2, VSTM1, VNN1, GGT6, JUN, KRT34, ANO2, S100A8, C1S, SYTL3, MAP3K8, CLIC3, CXCL3, DDX60, HBEGF, SPRR2E, SERPINB3, LCN2, TENM2, CARD16, STAT5A, LPAR5, LGALS7, TRIM55, FOXQ1, DUOX2, RPRD1A, TNFAIP3, BST2, KRT75, GGTLC1, ABCA1, PER2, CAPNS2, RELB, CSF2, SPRR1A, NLRP7, SMIM22, LEPR, PTPRR, DMBT1, ATP2B1, IL20RB, CCDC3, DDIT3, APOL3, NUPR1, IL11, EMP3, CDK14, GRHL3

Column: oncotarget-08-34670.nxml--gene
Caption: the genes, including cytokines, in LuM cells (Figure 3B). Cytokine array analysis between parent KYSE**1**  List of up-regulated secreted proteins by cytokine array analysisIL-17 REGF-R/ErbB1GREMLINIGFBP-2GDF-15IL-7Lipocalin-2LBPIL-15R alphaVEGFsFRP-4BMP2S100A10IGFBP−7
Genes (8): GREM1, S100A10, BMP2, LBP, SFRP4, IL7, VEGFA, GDF15
